Paper: PMC11467107
Gene lists read by software from the paper's tables and supplementary files (Rummagene). Names were converted to human gene symbols, whatever the organism studied; row order is not kept.

Column: 12033_2023_Article_879.nxml-Table_2-Hub_genes; 12033_2023_Article_879.nxml-Table_3-Hub_Genes
Genes (10): ASPM, KIF20A, DLGAP5, PBK, KIF2C, AURKA, NCAPG, UBE2C, BUB1B, TPX2

Column: 12033_2023_879_MOESM2_ESM.xlsx-Sheet1-DEGs
Genes (337): SEMA6A, FGR, CHEK1, CRTAC1, CD52, GDF10, KLF9, CDKN3, HMGA1, LDB2, ABCG1, CXCL14, STXBP6, GPRC5A, NME1, PGC, APOLD1, COL1A1, FOXF1, PECAM1, MFAP4, CFB, MYH11, IL33R, RFC4, FGFR4, TCN1, TYMS, NMU, ZWINT, LAMP3, PLLP, CDC25C, HYAL1, DPT, KLF6, RASL12, DNASE1L3, NQO1, PLPP2, GNG11, BUB1B, BCHE, KRT15, KRT19, PRC1, S100P, TNFRSF21, RRM2, LRRC32, EMP1, ADGRL2, SFN, SLC6A4, PHACTR2, EDNRB, ANXA3, NDC80, CDCA8, DCN, CRABP2, CEP55, PCP4, SPTBN1, GGCT, CDH5, EML1, FEN1, SLCO2A1, MT1M, FOXM1, AOC3, RAMP3, GPC3, LMCD1, SORD, ST14, CDH3, LMO7, GDF15, MSR1, ZEB2, CCNB2, GPX3, ZBTB16, RGCC, TPX2, WFDC1, GATA2, TBX2, KANK3, PLPP3, SOCS2, MCM4, CENPA, CNN1, MAD2L1, CLDN18, ASPM, FBLN5, FCN3, ADAMTS8, DEPDC1, CFD, PDK4, ADRB2, RGS5, LIMS2, HJURP, CD93, KLF4, CENPF, LRRN3, HSPB8, MUC16, LYVE1, ENG, TTK, TPPP3, PMP22, CALCRL, KDELR2, LAPTM4B, GRK5, DNAJC12, AQP1, MMP12, DES, LDLR, OLFML1, DUSP1, KIF20A, AHNAK, TPSAB1, SLIT2, ID3, FLRT3, CDC6, COMP, PAICS, GHR, ADAMTS1, PLK4, KIF14, SMAD6, GCNT3, IL6, HOXA5, BIRC5, SPOCK2, FOSB, HYAL2, HSD17B6, CRYAB, CD24, C7, PTTG1, HMMR, SEMA5A, HEG1, MMP9, MCM10, RASIP1, MCM2, CXCL12, CENPU, SVEP1, FEZ1, KDELR3, COX7A1, FXYD1, SOSTDC1, SCG5, CLDN5, PDIA4, EFEMP1, ZBED2, CA4, TEK, ABCA8, TMEM100, TRPV2, NEK2, ADH1B, SPINK1, TMPRSS4, HMGB3, IGF2BP3, MMP11, PHLDA2, KRT8, EXO1, SPAG5, FABP4, SFTPD, PLA2G1B, FANCI, AURKA, VIPR1, LMO2, C5AR1, LTBP4, TSPAN7, ARHGAP44, ABCA3, HIGD1B, MYL9, FXYD6, CENPE, AURKB, IGFBP3, PCOLCE2, TMEM204, CAV1, TOP2A, CDC45, LIMCH1, GPM6B, SLC39A8, CDO1, OLR1, IL33, CPA3, RAB11FIP1, CPB2, GINS2, ECT2, TMEM47, HBEGF, TGFBR2, ICAM2, CCNA2, SULF1, WASF3, ACKR1, CAV2, COL13A1, EEF1A2, RGS17, VWF, ARRB1, FMO2, CDH1, ANGPT1, CDC20, CD36, TRIM2, EPB41L2, DSP, CAT, TGFBR3, GFPT1, KIF11, TIMP3, FHL1, RAMP2, GADD45B, ADARB1, FABP5, S1PR1, FHL2, AGER, ECM2, BZW2, FAM107A, TBX3, SRPX, ENTREP1, COL10A1, CD34, PID1, ALOX5, SPP1, SFTPC, F2RL1, SYNM, CXCL2, RECK, CENPN, SASH1, JAM2, VSIG4, AGR2, CLIC5, KLF2, CLDN3, FBLN1, TCF21, TFAP2A, MELK, MYH10, DPEP2, ANOS1, BUB1, THBS2, UBE2C, SRPX2, LPL, PPP1R14B, TIMP1, EDN1, LGSN, MARCO, PTPRB, TNNC1, KIF4A, EMCN, DUOX1, PLK1, UPK3B, P3H2, CYP4B1, HBB, COL11A1, MKI67, PBK, CST1, DTL, MDK, CTNNAL1, KIF15, KIF2C, AQP4, PDZD2, GOLM1, ITM2A, WIF1, COL3A1, TRIP13, TMT1A, C1orf115, MME, CLIC3, STARD13, SLC2A1, LCN2, SOX4

Column: 12033_2023_879_MOESM2_ESM.xlsx-log2FC_of_DEGs-DEGs
Genes (337): RFC4, SEMA6A, MT1M, CDKN3, PGC, PPP1R14B, SULF1, PHACTR2, SFTPC, CD34, LAMP3, NDC80, NCAPG, FOSB, UPK3B, TNNC1, MYH10, CD24, MKI67, VIPR1, MMP9, NME1, LDLR, RAB11FIP1, THBS2, HSPB8, LAPTM4B, KIF20A, HOXA5, SPINK1, EDN1, ANOS1, ENG, OLR1, SMAD6, BZW2, ABCA3, SASH1, SPAG5, CENPU, SOX4, RECK, GFPT1, JAM2, EMP1, HJURP, CLIC5, SLC39A8, PCP4, LCN2, PDK4, KIF4A, KIF14, NMU, FXYD6, COMP, PLLP, TBX2, MSR1, ICAM2, EDNRB, SPP1, SFTPD, MMP11, IGF2BP3, CHEK1, GNG11, CEP55, GADD45B, ACKR1, TSPAN7, MAD2L1, C7, EML1, LMO2, CA4, CD52, SEMA5A, SLCO2A1, HMGB3, CPB2, TCN1, DNASE1L3, TFAP2A, GOLM1, STARD13, HEG1, STXBP6, CD93, EPB41L2, CDH3, SRPX, FMO2, CXCL14, CLIC3, HIGD1B, C5AR1, CLDN18, PDZD2, KLF6, TIMP3, LRRC32, FEN1, FHL2, KIF2C, MUC16, FOXM1, OLFML1, UBE2C, DCN, MDK, TRIP13, PLPP3, CRYAB, RRM2, PCOLCE2, TTK, DPEP2, FAM107A, AGER, GPM6B, CCNB2, TOP2A, CDH5, EXO1, ABCG1, PLPP2, CDC25C, KIF11, PBK, CDC6, ANGPT1, WFDC1, ZWINT, SCG5, ST14, TBX3, LIMCH1, IL33R, FLRT3, GRK5, AOC3, APOLD1, GATA2, ZEB2, CFB, COL3A1, AHNAK, MYL9, IGFBP3, SRPX2, ADAMTS8, KDELR2, HYAL1, AURKA, DUOX1, KRT15, DNAJC12, GDF10, GCNT3, SYNM, CLDN5, CALCRL, MCM4, SVEP1, LTBP4, FBLN5, DEPDC1, TMEM204, CST1, SFN, TEK, SLC6A4, PECAM1, HMMR, MMP12, KRT8, CRTAC1, CAV2, ARRB1, TPPP3, MELK, PTPRB, CTNNAL1, GPRC5A, MARCO, FBLN1, SPOCK2, DTL, CDH1, BUB1, FABP5, TPX2, KLF9, ID3, S100P, KIF15, DLGAP5, ADAMTS1, FCN3, FANCI, RAMP3, CXCL12, CDCA8, GINS2, DSP, RGS5, TRIM2, HMGA1, HBB, PTTG1, CD36, SOCS2, SORD, LPL, RAMP2, PID1, VSIG4, LDB2, TPSAB1, EMCN, IL33, RGCC, MYH11, GPC3, CCNA2, LRRN3, ADH1B, SLIT2, ALOX5, CDC45, LMO7, ASPM, TIMP1, CLDN3, TNFRSF21, GDF15, CNN1, TCF21, WASF3, CFD, CXCL2, RGS17, FABP4, CYP4B1, FGR, FGFR4, CRABP2, CAV1, COL1A1, TMPRSS4, AQP4, MFAP4, WIF1, PDIA4, CPA3, ARHGAP44, FEZ1, KDELR3, KRT19, PAICS, HSD17B6, DUSP1, COL10A1, COL11A1, CAT, ADGRL2, HYAL2, CENPE, GHR, TMT1A, ADRB2, EEF1A2, MCM2, PRC1, TMEM47, ADARB1, RASL12, ANXA3, DES, FHL1, VWF, TGFBR3, AQP1, PHLDA2, P3H2, FOXF1, COL13A1, LMCD1, SLC2A1, ZBTB16, PLK1, PLA2G1B, SPTBN1, ENTREP1, PMP22, BUB1B, TRPV2, ECT2, TMEM100, NEK2, BCHE, RASIP1, TYMS, LYVE1, DPT, GGCT, SOSTDC1, ITM2A, MME, KANK3, IL6, LIMS2, CDC20, CENPF, EFEMP1, S1PR1, CENPA, F2RL1, KLF4, MCM10, AURKB, BIRC5, ECM2, CDO1, ABCA8, NQO1, LGSN, COX7A1, FXYD1, CENPN, HBEGF, GPX3, AGR2, TGFBR2, KLF2, PLK4
